Source: Rummagene, which extracts columns of genes from supplementary tables. Genes are given as human symbols even where the study used another organism, and not in the table's order.

Genes (5): DCX, ERMAP, GC, GSC, TCN1
Column: nutrients-12-03652.nxml--Groups; nutrients-12-03652.nxml--Experimental_Groups
Caption: Serum glucose and insulin levels are shown in **Table 6**  Serum glucose and insulin for HOMA-IR assessmentHCHFDCDCGCSCGSCFlaxFish

Paper: PMC7760711
